Source: Rummagene, which extracts columns of genes from supplementary tables. Genes are given as human symbols even where the study used another organism, and not in the table's order.

Genes (18): SCN9A, SLC12A6, SSX2IP, GBP1, MMP3, GUCY1A1, POSTN, PSD3, EYA4, MMP16, ARHGAP28, KCNJ2, CLDN16, SH3KBP1, TNFRSF10D, SAMD12, LIF, TRPC4
Column: DataSheet_1.docx-2-Gene_Symbol
Caption: were plated in 10-cm Petri dishes. Mature miRNA and siRNAs sequences are shown in **Supplementary Table S1**  Click here for additional data file

Paper: PMC7774672
